Paper: PMC7704737
Gene lists read by software from the paper's tables and supplementary files (Rummagene). Names were converted to human gene symbols, whatever the organism studied; row order is not kept.

Column: v1.xml-Table_1-Protein
Genes (8): SLC1A3, SLC1A1, SLC1A4, LAT2, SOD2, SLC38A3, SOD1, SLC1A2
